Gene lists read by software from the paper's tables and supplementary files (Rummagene). Names were converted to human gene symbols, whatever the organism studied; row order is not kept.

Genes (89): PIK3CA, VEGFA, F7, TACR2, ADORA2A, PIK3C2A, MMP1, HTR6, IMPDH2, HSD11B1, KDR, ADRA2B, MAPK8, PPP2R5A, FGF2, PTGFR, ADRA1A, MTOR, HTR2C, FGF1, SLC5A2, MME, DRD3, LGALS8, HSD11B2, FCER2, DRD1, F10, MMP13, HPSE, CDK1, PSEN1, PTAFR, PIK3CG, IMPDH1, CYP2D6, ACE, TYMS, PPM1B, ADRA2A, PIK3C2B, APH1B, GLRA1, MAPK14, MET, ADRA1D, JUN, NR3C1, MAP2K1, HTR1B, F2, APH1A, SLC5A1, PPP1CC, MMP9, PPP2CA, PTPN1, MAP3K9, HSP90AA1, ALDH2, STAT3, AR, DRD2, ALOX5AP, HTR2A, AGTR2, PTPN2, RORC, EIF4A1, ADRA2C, ADORA1, HTR2B, BCL2L1, IL2, PIK3C3, S1PR1, PIK3CD, PSEN2, ECE1, LGALS4, FGR, S1PR3, PIK3CB, EGFR, SYK, NCSTN, ATP1A1, SLC28A2, LGALS3
Column: Table4.XLS-venn-90_genes-SIRT2

Genes (93): ADORA1, ADRA1A, PSENEN, HSD11B1, F9, S1PR3, ATP1A1, ADRA1D, KDR, VEGFA, PPP2R5A, ECE1, MMP13, MAP3K9, MMP9, MAPK14, PPP1CC, FGF1, SIRT2, HSP90AA1, SLC28A2, F10, HPSE, SYK, PPP2CA, JUN, PTGFR, FCER2, LGALS3, MME, IMPDH1, LGALS4, PIK3CD, F2, ADRA2A, PIK3C2B, LGALS8, MET, ALOX5AP, ADORA3, PPM1B, APH1A, GLRA1, EGFR, PIK3CA, MMP1, FGF2, BCL2L1, APH1B, NCSTN, DRD2, IMPDH2, PTAFR, AGTR2, HTR1B, PIK3CG, HTR6, ADORA2A, MAP2K1, ADRA2B, ALDH2, TACR2, HTR2A, SLC5A1, DRD1, TYMS, PTPN1, SLC5A2, CDK1, RORC, PIK3C2A, ACE, HTR2C, HTR2B, HSD11B2, MAPK8, AR, FGR, EIF4A1, DRD3, PSEN1, IL2, CYP2D6, MTOR, S1PR1, PIK3C3, NR3C1, PTPN2, GLRA2, F7, ADRA2C, PIK3CB, PSEN2
Column: Table2.XLS-Gypenosides_related_target_gene-STAT3

Paper: PMC10933075
